Gene lists read by software from the paper's tables and supplementary files (Rummagene). Names were converted to human gene symbols, whatever the organism studied; row order is not kept.

Genes (119): HLA-DPB1, FCGR2C, CD80, TLR3, MTHFR, IDH1, TIGIT, IL2, CXCL8, ACE2, IFI35, CTLA4, SOCS1, EGF, IL13RA2, FLT1, TRIM22, CXCL10, KDR, TLR4, ZAP70, TAGAP, GNLY, IL1A, PF4, IL13, HNF1A, IL9, IRF5, FCGR2A, MUC1, IL6, CX3CL1, IL6R, PMEL, HLA-C, IGH, IRF1, CD207, DCN, LEP, TGFB1, CSF3, CLEC7A, CD274, CCL22, TAF1B, LAMP1, ZFP57, ANO3, ASTE1, PMP22, HJURP, KIF20A, NECTIN3, CD58, NUF2, KIF20B, IL18R1, IL10RB, ICOS, LEPR, IL4, WT1, HILPDA, IL5, IL17A, IGF2BP3, IFI44L, IFNG, CD46, BCAR3, MAGEA3, HLA-DRB1, HAVCR2, IL10, MX1, CD4, RNF43, CXCL9, NLRP3, IL15, STAT3, CCL11, TOMM34, ICAM1, DEPDC1, FOXM1, TNF, SCN1A, IL17F, BTN2A1, PVR, ERBB2, IL1B, TLR8, FCRLA, SCN2A, FCGR3A, BTK, IL2RB, LTA, AIM2, PRAME, PPARG, IFNGR1, NECTIN1, CCR5, PTPRC, IL1R1, HNF1B, BTN3A3, LY6K, ACOD1, CCL2, F2RL1, IL18, DCT, MELK
Column: 12920_2025_2292_MOESM1_ESM.docx-0-Gene

Paper: PMC12817545
